Paper: PMC3570491
Source: Rummagene, which extracts columns of genes from supplementary tables. Genes are given as human symbols even where the study used another organism, and not in the table's order.

Column: 1471-2164-14-11-S1.xls-Table_S7-Table_S7_CpG_methylation_level_changes_of_known_TSGs_in_HCT116_and_DKO_cell_lines_as_obtained_by_double-enzyme_RRBS
Caption: (e.g. in detection of formalin-fixed, paraffin-embedded samples or minimal amount of starting genomic DNA) [**1**]  Additional file 1Contains all supplemental tables (Tables S1-8) and corresponding captions  Click here for file
Genes (29): CADM1, CAVIN3, CDH13, CDKN2A, CHFR, DISC1, DLC1, ECRG4, FHIT, GJA4, GJB1, GJB2, GJB6, GJC1, GNA11, HOXB13, IRF8, NDRG2, PCDH10, RUNX3, SLIT2, TBX18, TBX5, UNC5B, WNT5A, WWOX, YPEL3, ZIC1, ZNF382
